Source: Rummagene, which extracts columns of genes from supplementary tables. Genes are given as human symbols even where the study used another organism, and not in the table's order.

Genes (7): MITF, PAX3, CD34, SOX10, DCT, PMEL, TFAP2B
Column: CTM2-14-e1720.nxml-TABLE_1-Marker

Paper: PMC11111606
